Paper: PMC8477972 (part 1 of 3)
Source: Rummagene, which extracts columns of genes from supplementary tables. Genes are given as human symbols even where the study used another organism, and not in the table's order.

Column: Table_5.XLSX-Supplementary_Table_S3a-Unnamed_2
Caption: co-expression pairs for N vs. S, N vs. T, and S vs. T, respectively (**Supplementary Table 5**)  Co-expressed pairs of differentially expressed (DE) lncRNA and DE genes within control vs. susceptible birds (a), control vs. tolerant birds (b), and susceptible vs. tolerant birds (c)  Click here for additional data file
Genes (1288): AAMDC, ABCA5, ABCB9, ABCC10, ABCE1, ABCF2, ABHD17C, ABHD5, ABI1, ABI3, ABRAXAS2, ABTB1, ACAA2, ACBD5, ACE2, ACER3, ACLY, ACOT7, ACOT9, ACTR2, ACVRL1, ACYP2, ADAD1, ADAM11, ADAM8, ADGRG1, ADGRG3, ADGRG5, ADPRM, ADRA1D, AEBP1, AGA, AGBL5, AGK, AGO2, AGPAT2, AHDC1, AIFM2, AKAP10, AKAP17A, AKNAD1, ALAD, ALAS1, ALDOC, ALG9, ALKBH8, ALPK3, AMD1, AMZ1, ANAPC1, ANAPC10, ANAPC16, ANAPC4, ANAPC5, ANAPC7, ANGPTL4, ANKRD16, ANKRD29, ANKRD33, ANLN, ANO9, ANP32A, ANP32E, ANTKMT, ANXA11, AOC1, AP4E1, APH1A, APLNR, APOLD1, APOO, APPL1, AQP11, AQP3, AREL1, ARFGAP3, ARFRP1, ARGLU1, ARHGDIB, ARHGEF26, ARHGEF37, ARHGEF7, ARID1A, ARL1, ARL14, ARL6IP5, ARPC3, ARPC5L, ARRDC1, ARSG, ARSK, ASAP3, ASB1, ASB11, ASB14, ASB3, ASB4, ASMTL, ASNS, ASPA, ASRGL1, ASXL1, ATF1, ATF3, ATF7IP2, ATP2A2, ATP2B1, ATP5F1C, ATP5IF1, ATP5MC1, ATP5PO, ATP6V0B, ATP6V1A, ATP6V1E1, ATPSCKMT, ATXN1L, ATXN7, AVPR1B, B3GALNT1, B4GALNT4, B4GALT7, BAG3, BATF3, BBS12, BCAP29, BCKDK, BCL2L1, BCL2L11, BCL2L13, BCL7A, BET1L, BID, BIRC5, BLOC1S4, BLOC1S5, BLTP2, BMAL1, BMP2, BMX, BORCS6, BRAT1, BRD3, BRD8, BRIP1, BSPRY, BTBD10, BTG1, BTG4, BTK, BTN1A1, BUB1, C1GALT1, C1QA, C1QB, C1QL1, C1QL4, C5, CABLES1, CACNG5, CALCOCO2, CAMKK2, CAPG, CAV1, CCDC102A, CCDC102B, CCDC14, CCDC141, CCDC157, CCDC34, CCDC43, CCDC61, CCDC62, CCDC78, CCM2L, CCN1, CCND1, CCNE1, CCR6, CCT5, CD164L2, CD63, CD79B, CD99L2, CDAN1, CDC16, CDC23, CDC25A, CDK10, CDK18, CDK5R1, CDKN1A, CDS1, CEBPB, CEP41, CEP43, CEP44, CEP68, CEP78, CEP95, CERS3, CFAP144, CFAP161, CFAP20, CFAP251, CHAC2, CHAF1A, CHERP, CHKB, CHMP1A, CHMP7, CHRAC1, CHRDL1, CHRNA10, CHRND, CHRNG, CHST12, CHST13, CHST3, CIBAR1, CIITA, CISD2, CIZ1, CLDN10, CLDN23, CLEC3A, CLNS1A, CLP1, CLTRN, CMAS, CNBP, CNEP1R1, CNGB1, CNNM1, CNOT12, CNOT4, CNP, CNTRL, COL1A2, COMMD2, COPG2, COPS5, CORO2B, COXFA4, CPA6, CPAP, CPEB4, CPNE7, CPT1B, CRADD, CREM, CRIPT, CRNKL1, CRTAP, CRTC2, CRYAB, CRYGN, CSE1L, CSNK1A1, CSPG5, CSRP2, CSTF3, CTNS, CTPS1, CTSL, CTTNBP2NL, CTXN1, CUL2, CUL3, CUTA, CWF19L1, CYRIA, DACT1, DAPK1, DBF4B, DBNL, DCLK3, DCTN5, DDIAS, DDIT4, DDO, DDX47, DDX5, DELE1, DENND11, DENND3, DENR, DFFA, DGAT2, DHFR, DHODH, DHX30, DHX36, DHX38, DHX9, DIO3, DIP2B, DIPK1B, DIXDC1, DKK3, DLK2, DLX5, DLX6, DNAAF19, DNAJB12, DNAJB6, DNAJC11, DNAJC18, DNAJC5, DNAJC7, DNAJC8, DNM1, DOK1, DPEP1, DPH2, DPH7, DPM1, DPYSL4, DRC7, DRD1, DRG1, DUS4L, DUSP1, DUSP12, DUSP15, DUSP16, DUSP5, DYRK4, DZANK1, E2F2, EBAG9, EBNA1BP2, ECEL1, ECHDC3, ECHS1, ECI2, ECSCR, EEF1AKMT2, EEF1E1, EEIG2, EEPD1, EFTUD2, EGFL7, EGR1, EI24, EIF1AX, EIF2B4, EIF2S2, EIF2S3, EIF3E, EIF4E2, EIF4ENIF1, EIF4H, ELK4, ELOC, EMC6, EME1, EMP1, EMP2, EMSY, ENPP4, ENPP5, ENTPD3, ENTPD7, ENY2, EOGT, EPHX1, ERAL1, ERI1, ERICH3, ERLEC1, ERN2, ERP27, ERRFI1, ESF1, ESPN, ETNPPL, EXOSC2, EYA3, EZH2, F2RL3, FADS6, FAM120A, FAM124B, FAM199X, FAM20A, FAM222B, FAM53A, FAM53B, FAM76A, FAM8A1, FANCB, FARSB, FASN, FBLIM1, FBP1, FBXL16, FBXL7, FBXO25, FCF1, FDXACB1, FDXR, FES, FGF1, FGF14, FGF19, FGF2, FGF23, FGF3, FGF4, FGF6, FGR, FHDC1, FHIP2A, FIBIN, FIGNL2, FKBP10, FKBP15, FKBP7, FLOT2, FLRT2, FLRT3, FNDC7, FOSL2, FOXF2, FOXK2, FOXN2, FOXRED1, FOXS1, FPGT, FRMD4B, FRS2, FSD1, FUBP3, FURIN, FUT8, FZD2, FZD5, GABRR1, GADD45G, GAL3ST1, GALNT4, GAPVD1, GATA2, GATA3, GATA4, GATAD2B, GCK, GDF11, GDI2, GFAP, GFM1, GGCT, GIP, GJA9, GJC1, GLA, GLCCI1, GLCE, GLE1, GLIPR2, GLT8D1, GLT8D2, GLUD1, GLYCTK, GNA13, GNB5, GNL3, GNPDA1, GOLGA2, GOT1, GPATCH3, GPATCH8, GPN2, GPN3, GPR143, GPR149, GPR22, GPR3, GPR75, GPRIN3, GPSM2, GPT, GRIFIN, GRIN2C, GRN, GSC, GSG1, GTF2B, GXYLT1, HACD1, HACD2, HAX1, HCFC2, HCK, HDAC2, HDGFL2, HDHD3, HEATR3, HEBP1, HEBP2, HESX1, HIF1AN, HINT1, HIP1R, HM13, HMGB3, HNRNPK, HNRNPR, HPD, HPGDS, HPS5, HRH1, HSBP1, HSD17B12, HSPA5, HSPB2, HSPB7, HTRA2, ICMT, IGF2BP1, IGFALS, IL15RA, IL16, IL17RD, IL21, ING3, INPP1, INPP5F, INPP5K, INSR, INTS1, INTS2, INTS4, INTS9, IPO13, IPO5, IPO9, IQCE, IRS2, IRX4, ISCA2, IST1, ISY1, ITGA2B, ITGA7, ITPKB, JAKMIP2, JMJD8, KAT14, KATNB1, KBTBD12, KCNAB1, KCNG1, KCNJ8, KCNT1, KCNV2, KCTD14, KCTD3, KDF1, KDM3B, KDM5B, KDM7A, KIAA0232, KIAA1210, KIF18B, KIF20A, KIF27, KIF3B, KIFC3, KIN, KLHDC10, KLHDC8A, KLHL10, KLHL11, KLHL12, KLHL15, KLHL21, KLHL34, KNDC1, KPNA2, KPTN, LACTB2, LAMC1, LAMC2, LARP4B, LAT2, LAYN, LEKR1, LETM1, LFNG, LHFPL7, LIME1, LIN7A, LINS1, LMNB1, LONRF3, LOXL3, LRRC14, LRRC59, LRSAM1, LSS, LTBP2, LXN, LY86, LY96, LYRM2, LYRM7, LYSMD2, M1AP, M6PR, MAFK, MALL, MAMDC2, MAN2A2, MAN2B2, MANF, MANSC1, MAP7D2, MAPK8IP2, MARCHF11, MASTL, MATCAP2, MATR3, MBNL3, MBOAT4, MBTD1, MCM2, MCMBP, MCMDC2, MED26, MEIOC, MESD, MEST, METTL14, METTL22, MFAP1, MFHAS1, MGME1, MICALL2, MICU2, MILR1, MIS18A, MKI67, MKLN1, MKRN1, MKRN2, MKRN2OS, MLF1, MLH1, MLYCD, MME, MMP15, MOCS3, MOGAT1, MOGAT2, MORN3, MOSPD2, MPHOSPH8, MPND, MPV17L, MRAP2, MRM2, MRPL27, MRPL33, MRPL41, MRPL53, MRPL57, MRPS11, MRPS2, MRPS23, MSRB2, MSX2, MTCH1, MTG1, MTMR1, MTPN, MYBBP1A, MYCBP, MYF5, MYF6, MYLIP, MYLK2, MYLK4, MYO1C, MYO5C, MZB1, N4BP3, NAA50, NAMPT, NANOS1, NAP1L1, NARS2, NAT9, NAV1, NAXD, NCAPH2, NCBP3, NCOA4, NDFIP1, NDUFA12, NDUFAB1, NDUFAF5, NDUFB8, NDUFS6, NECAP1, NEK2, NEK4, NEK8, NENF, NFAM1, NFIL3, NFYB, NGFR, NHERF1, NHP2, NKIRAS2, NKTR, NLE1, NMD3, NME3, NOAZFP, NOD1, NOL9, NOX5, NPC1, NPC2, NPHP1, NPL, NPVF, NR0B2, NR2C1, NR5A2, NRBF2, NRBP1, NRF1, NSL1, NSMCE4A, NT5C3B, NT5DC2, NTAN1, NUAK2, NUB1, NUBP1, NUBP2, NUDC, NUDCD1, NUDT1, NUDT13, NUDT6, NUP107, NUP205, NUP98, NXPH3, ODAD4, ODF2, OGFRL1, OPRD1, ORAI1, OSBPL3, OSTC, OTC, OTOL1, OTUD1, OTUD7B, OVOL2, P2RX3, P2RX5, P2RY1, P2RY8, PACC1, PAIP2, PAK4, PALB2, PANK1, PANK2, PAOX, PAPOLG, PARD6B, PARK7, PATZ1, PBRM1, PCBD1, PCDH12, PCYOX1, PDE6H, PDE9A, PDIA3, PDK4, PDPN, PDSS1, PDXDC1, PER3, PES1, PET117, PEX14, PEX2, PFN2, PGAP2, PGD, PGGHG, PGPEP1L, PHACTR4, PHB1, PHF13, PHF19, PHOSPHO1, PI4K2B, PIF1, PIGA, PIGF, PIGS, PIGV, PIK3IP1, PIM1, PINX1, PISD, PIWIL1, PJVK, PKN2, PKP3, PLAC9, PLAGL2, PLEKHB2, PLEKHG5, PLEKHM2, PLEKHM3, PLEKHO1, PLGRKT, PLK1, PLP1, PM20D2, PMFBP1, PMP22, PNOC, PODXL2, POF1B, POFUT1, POLD2, POLDIP3, POLG2, PPARA, PPARGC1B, PPIP5K1, PPL, PPM1G, PPM1M, PPP1R26, PPP1R3B, PPP1R3C, PPP1R42, PPP1R8, PPP2R5A, PPP6C, PRADC1, PRAG1, PRC1, PRCP, PRDM12, PRDM2, PRDX4, PRICKLE1, PRKAG2, PRKAR1A, PRP4K, PRPF3, PRPF4, PRR14L, PRSS56, PSAT1, PSMD11, PSMD13, PSMD5, PSMD6, PSMD9, PSMG3, PSPC1, PTAFR, PTDSS2, PTGES2, PTPN1, PWWP2B, R3HCC1, RAB14, RAB19, RAB1A, RAB34, RAB37, RAB40B, RAB44, RAB7A, RAB9B, RABEPK, RAD21, RAD23B, RAD51AP1, RAN, RAP1B, RARRES2, RASGRP3, RASL11B, RBBP6, RBM12B, RBM15B, RBM45, RCC1, RCCD1, RD3, RDH5, RECQL4, REEP2, RELT, REM1, REP15, REPS2, RERGL, RGCC, RGS9, RHBDL1, RHEB, RHOBTB2, RHOF, RHOG, RHOQ, RIC8A, RIOK3, RIPOR3, RMI1, RNF13, RNF14, RNF145, RNF152, RNF17, RNF215, RNF24, RNF34, RNFT1, RNPEP, RPF2, RPL12, RPL13, RPL17, RPL18A, RPL23A, RPL34, RPN1, RPRD2, RPS16, RPS27, RPS3, RPS3A, RPS6KB1, RRAGC, RRM1, RRN3, RRP15, RRP1B, RRP7A, RS1, RSL1D1, RTN4RL2, RUMY1, RWDD3, S100B, S100P, SAAL1, SAP18, SARNP, SAT1, SC5D, SCARF2, SCG3, SCN4A, SCRG1, SCYL2, SDF2, SDHAF3, SEC11A, SEC14L2, SEC23IP, SEC31B, SEL1L3, SELENOF, SEPSECS, SERHL2, SERINC4, SERPINB1, SERPINE2, SERPING1, SERPINH1, SERTAD4, SESN2, SESTD1, SETD1B, SF3A1, SF3B4, SFN, SFSWAP, SFXN1, SFXN5, SGPL1, SH3BGRL, SH3BP4, SH3D19, SH3GL1, SH3GLB1, SHCBP1L, SHD, SHF, SHLD2, SHPK, SHROOM2, SIGIRR, SIK2, SIN3B, SIRT3, SIX1, SIX4, SIX6, SKA3, SKIC3, SKIDA1, SLC12A2, SLC12A9, SLC16A10, SLC16A3, SLC16A6, SLC17A8, SLC1A4, SLC22A16, SLC23A1, SLC25A24, SLC25A28, SLC25A34, SLC25A6, SLC30A1, SLC31A1, SLC35E1, SLC35E3, SLC35E4, SLC37A3, SLC38A2, SLC38A4, SLC43A3, SLC45A1, SLC45A3, SLC48A1, SLC49A3, SLC49A4, SLC60A1, SLC9A1, SMAD7, SMARCC1, SMC3, SMC5, SMPX, SMURF2, SMYD5, SNCA, SNF8, SNRPG, SNTN, SOCS2, SOCS5, SORL1, SOX2, SOX7, SPAG5, SPAG9, SPATA2L, SPCS1, SPEN, SPG7, SPICE1, SPRED2, SPRY1, SPRY4, SPSB3, SPTLC1, SRGAP1, SRL, SRP9, SRSF3, SSBP1, SSR3, SSRP1, STAB1, STAM, STARD3NL, STARD5, STAU1, STIM1, STK38, STRA8, STRAP, STT3A, STUB1, STX12, STX2, STXBP3, SULT2B1, SUPT6H, SUSD5, SWI5, SYBU, SYNPO2, SYPL1, SYT12, SYTL1, TAC1, TAF3, TAMM41, TAS1R1, TASOR2, TATDN3, TAX1BP1, TAX1BP3, TBC1D12, TBC1D22B, TBX4, TCAIM, TCEA3, TCF24, TCF7L1, TCN2, TCP11L1, TCP11L2, TDRP, TEKT3, TEKT5, TENT4B, TENT5B, TES, TEX10, TFAP4, TGFA, TGIF1, THOC7, TIA1, TIAL1, TIGAR, TIMCC, TIMM10, TIMM9, TIMP4, TIPE3, TLCD1, TLNRD1, TM9SF4, TMC3, TMCC2, TMEM114, TMEM120B, TMEM140, TMEM164, TMEM168, TMEM209, TMEM214, TMEM220, TMEM229B, TMEM247, TMEM38A, TMEM67, TMEM70, TMEM82, TMEM98, TMF1, TMPRSS12, TMX2, TNC, TNFRSF25, TNFRSF9, TNFSF15, TNKS2, TNRC6A, TOMM5, TPD52L2, TPH1, TPM3, TPX2, TRAF1, TRAF4, TRAF5, TRAM1, TRIM71, TRIP4, TRMT5, TRPV3, TRUB1, TRUB2, TSEN2, TSKU, TSLIG3A, TTLL2, TTYH3, TUBD1, TUBGCP2, TVP23A, TWF2, TXNDC5, TXNRD3, UBA3, UBAP2L, UBE2D3, UBE2H, UBE2V2, UBE2Z, UBFD1, UBLCP1, UBXN6, UCKL1, UGT1A1, UNC45A, UNC50, UNC93A, UPF2, USB1, USE1, USF3, USH1G, USP46, UTP18, UTP23, UXS1, VAMP3, VEGFD, VLDLR, VPS33B, VPS37B, VPS45, VPS51, VPS9D1, WASF2, WDR12, WDR24, WDR31, WDR37, WDR45B, WDR5, WDR73, WDR82, WDR91, WEE2, WIPI1, WNT11, WNT8B, WRNIP1, WWC3, XIRP1, XKR7, XKR8, XKR9, XPOT, XYLT2, YAF2, YEATS4, YJU2, YKT6, YLPM1, YWHAE, ZBTB17, ZBTB46, ZBTB47, ZBTB48, ZC3HC1, ZCCHC4, ZCRB1, ZDHHC18, ZDHHC5, ZGPAT, ZMYND19, ZNF217, ZNF276, ZNF281, ZNF318, ZNF319, ZNF395, ZNF503, ZNF511, ZNF518A, ZNF592, ZNF652, ZNF711, ZNF750, ZNF777, ZNF821, ZNHIT6, ZRANB1, ZRSR2

Column: Table_5.XLSX-Supplementary_Table_S3b-Unnamed_1
Genes (2401): A1CF, A4GNT, AADAC, AANAT, AARS2, AATF, ABCA3, ABCB11, ABCC1, ABCC2, ABCC4, ABCF2, ABCG4, ABHD12B, ABHD6, ABI3, ABRAXAS2, ACAA1, ACACB, ACAN, ACAP3, ACAT2, ACER2, ACKR4, ACLY, ACOD1, ACOT11, ACOT12, ACOT8, ACP1, ACSM3, ACTL7A, ACTN2, ACVR2A, ADAM10, ADAM33, ADAMTS10, ADAMTS9, ADAMTSL5, ADAR, ADCY1, ADCY5, ADCY8, ADD3, ADGB, ADGRG6, ADGRG7, ADGRV1, ADORA3, ADPRHL1, ADRB3, ADSS2, ADTRP, AEBP2, AFAP1L2, AFG2A, AFMID, AGK, AGR3, AGT, AGXT, AHCYL1, AHSG, AIRE, AK3, AK7, AK8, AK9, AKAIN1, AKAP13, AKAP14, AKAP5, AKAP6, AKAP7, AKTIP, ALB, ALCAM, ALDH9A1, ALDOB, ALG3, ALG9, ALKAL2, ALKBH5, ALKBH8, ALX4, ALYREF, AMBP, AMDHD1, AMER3, AMFR, AMIGO2, AMPD1, AMPD3, AMPH, ANAPC7, ANGEL1, ANGPT1, ANGPTL2, ANKLE1, ANKRD1, ANKRD24, ANKRD33, ANKRD37, ANKRD42, ANKRD66, ANKS4B, ANKS6, ANO2, ANO3, ANO4, ANO5, ANO7, ANP32A, ANXA10, ANXA11, ANXA2, AOAH, AOC1, AP3D1, AP3M2, AP5Z1, APIP, APLP2, APMAP, APOB, APOD, APOH, APP, APPBP2, AQP2, AQP5, AQP8, ARC, ARFGAP3, ARFIP2, ARFRP1, ARGLU1, ARHGAP17, ARHGEF12, ARHGEF16, ARHGEF33, ARHGEF39, ARID1A, ARID3B, ARID5B, ARL10, ARL13B, ARL16, ARL4A, ARL5B, ARL6IP1, ARMC6, ARPC2, ARR3, ARSI, ART4, ASAH1, ASB4, ASB6, ASB9, ASCL2, ASH1L, ASIC5, ASIP, ASMT, ASMTL, ASNSD1, ASPG, ASPHD2, ASPNAT, ASRGL1, ASZ1, ATF3, ATG101, ATG12, ATIC, ATL2, ATN1, ATOSB, ATOX1, ATP10B, ATP12A, ATP1B3, ATP1B4, ATP2B2, ATP4B, ATP5IF1, ATP6V0A1, ATP6V0E1, ATP6V1A, ATP6V1B2, ATP7B, ATP8A2, ATP8B3, ATRN, AVPR1B, AXDND1, AXIN1, AZI2, B3GALT1, B3GALT5, B3GNT4, B4GALT6, BANP, BBS7, BCCIP, BCL2, BCL2L11, BCL2L14, BDKRB1, BECN1, BEND3, BEND6, BEST4, BFSP1, BIN1, BIRC7, BLMH, BLOC1S6, BMP10, BMP2, BMP2K, BMPER, BOLL, BORA, BPI, BPIFB2, BPNT1, BRAP, BRDT, BROX, BRSK2, BRWD1, BSG, BSX, BTBD17, BTBD3, BTBD6, BTBD7, BTF3, BTF3L4, BTG2, BTLA, BTRC, BUB1B, C1QL1, C1QL3, C1QL4, C1QTNF1, C1QTNF7, C1R, C2CD4C, C3, C5, C6, C8A, C8G, CA10, CA3, CA4, CA5A, CA7, CAAP1, CABLES1, CABLES2, CACNG3, CALHM1, CALHM4, CALHM5, CALN1, CAMK1G, CAMK2G, CAMKV, CAMSAP1, CAMSAP2, CAND1, CAPN10, CAPN13, CAPN14, CAPN6, CAPRIN1, CAPSL, CAPZA1, CARD11, CARD9, CARNS1, CARS1, CASP3, CASP9, CASQ1, CASR, CASZ1, CBL, CBX2, CBX6, CBX8, CCDC102B, CCDC125, CCDC14, CCDC172, CCDC180, CCDC32, CCDC39, CCDC40, CCDC60, CCDC61, CCDC69, CCDC70, CCDC82, CCDC88A, CCDC93, CCKAR, CCL20, CCN1, CCNG1, CCNY, CCR10, CCR9, CCT2, CCT7, CD101, CD244, CD3E, CD47, CD59, CD6, CD83, CD86, CD96, CDC37, CDC40, CDC50A, CDC5L, CDCA7L, CDH10, CDH12, CDH13, CDH22, CDH5, CDH9, CDHR3, CDHR4, CDK17, CDK3, CDK5R2, CDK5RAP2, CDK6, CDKL1, CDKL2, CDKL5, CDKN1A, CDO1, CDR2, CDV3, CEBPB, CELF3, CELF4, CEMIP, CENPE, CENPK, CENPT, CEP120, CEP162, CEP19, CEP192, CEP350, CEP78, CERKL, CERS3, CFAP100, CFAP20, CFAP251, CFAP263, CFAP36, CFAP44, CFAP46, CFAP58, CFAP65, CFAP69, CFAP73, CGA, CGREF1, CHAD, CHAMP1, CHCHD2, CHCHD3, CHD4, CHGA, CHMP1B, CHMP3, CHMP4B, CHMP5, CHPF, CHRNA10, CHST11, CHST13, CIAO3, CIAPIN1, CIB3, CIBAR1, CIMAP3, CKLF, CLASP1, CLASP2, CLDN11, CLDN19, CLDN20, CLDN34, CLEC3A, CLGN, CLIC6, CLINT1, CLK1, CLN5, CLN8, CLNS1A, CLPTM1L, CLPX, CLTA, CLTC, CLTRN, CLVS1, CMC4, CMKLR2, CNIH3, CNOT2, CNTF, COBL, COCH, COL10A1, COL12A1, COL21A1, COL27A1, COL6A6, COL8A1, COMP, COPB2, COPS3, COPS7B, COQ10B, COQ6, CP, CPB1, CPB2, CPED1, CPLX2, CPNE2, CPNE3, CPNE4, CPNE8, CPSF6, CRACR2A, CRACR2B, CRB2, CREB1, CREM, CRIM1, CRISPLD1, CRKL, CRLF2, CRLS1, CRTAP, CRY1, CRYAA, CRYBA4, CRYBB2, CRYBG2, CRYGN, CRYZ, CSF1, CSMD1, CSMD3, CSNK1G2, CSNK2A2, CSPG4, CSTA, CTDSP1, CTH, CTHRC1, CTNNA3, CTNNB1, CTRC, CTSD, CUL1, CUL4A, CUL5, CUX1, CUX2, CWC27, CXCL13, CXXC5, CYFIP2, CYTH3, CYTH4, CYTL1, DAB1, DAPK3, DAPP1, DAZL, DBF4B, DBT, DCAF4, DCAF6, DCP2, DCUN1D3, DDB2, DDHD1, DDIT4, DDO, DDX20, DDX24, DDX25, DDX31, DDX4, DDX41, DDX46, DDX51, DDX55, DEAF1, DEF6, DEF8, DEGS1, DENND1B, DENND6B, DENR, DERL1, DESI1, DET1, DEUP1, DEXI, DGKB, DGKI, DGKK, DGKQ, DGUOK, DHCR7, DHODH, DHRS9, DHX30, DHX36, DHX37, DHX57, DIDO1, DIMT1, DIO3, DIP2C, DIRAS1, DIS3L, DIS3L2, DKC1, DKK1, DLAT, DLL4, DMRT3, DMRTB1, DNAAF11, DNAAF4, DNAAF5, DNAH10, DNAH14, DNAH17, DNAH3, DNAH7, DNAH9, DNAI3, DNAJA3, DNAJB13, DNAJB8, DNAJC13, DNAJC14, DNAJC16, DNAJC18, DNAJC19, DNAJC7, DNALI1, DNM1, DNM1L, DOK3, DOK4, DOLK, DPY30, DRAM1, DRC10, DRC3, DRC9, DRD2, DSE, DSEL, DTHD1, DTNA, DTX1, DTX3L, DUSP1, DUSP22, DUSP28, DUSP5, DVL3, DYNAP, DYNC1H1, DYNC2I1, DYNLT4, DYRK3, EAF1, EAF2, EBAG9, EBF1, ECH1, ECI2, ECSCR, EDA2R, EDF1, EDIL3, EDRF1, EEIG1, EEPD1, EFCAB11, EFHD2, EFR3B, EGLN1, EGLN3, EGR1, EGR3, EHD3, EHD4, EHHADH, EIF1, EIF2B3, EIF2S1, EIF2S2, EIF3B, EIF4E1B, EIF4H, ELAPOR1, ELAVL1, ELK3, ELL2, ELMOD1, ELOVL4, ELP3, ELP6, EMILIN2, EML5, EMSY, EN1, ENKD1, ENO2, ENO4, ENOPH1, ENOX2, ENPP1, ENPP2, ENPP3, ENTPD8, EOMES, EPAS1, EPM2A, EPSTI1, ERC1, ERCC5, ERGIC1, ERGIC3, ERICH3, ERICH6, ERICH6B, ERLIN1, ERP44, ESM1, ESPN, ESRRG, ESYT2, ESYT3, ETF1, ETFDH, ETFRF1, ETV7, EVC2, EVPL, EXOC8, EXOSC10, EXOSC7, EXT1, EYA4, EZR, F2, F2R, F5, F7, F8, F9, FAAH2, FABP1, FABP7, FAIM2, FAM110C, FAM117A, FAM117B, FAM131B, FAM13B, FAM161B, FAM167A, FAM193A, FAM193B, FAM217B, FAM240A, FAM43B, FAM81B, FANCL, FARP2, FAS, FASN, FASTKD5, FAT1, FAXDC2, FBLIM1, FBP1, FBXL13, FBXL5, FBXL8, FBXO16, FBXO21, FBXO22, FBXO3, FBXO33, FBXO40, FBXO43, FBXO45, FBXW8, FCF1, FCHO1, FCHSD2, FEM1C, FERD3L, FETUB, FEV, FEZF1, FEZF2, FFAR4, FGA, FGB, FGF13, FGF23, FGF7, FGF8, FGF9, FGFR3, FGL2, FHL1, FHL3, FICD, FIGNL1, FKBP14, FKBP15, FLAD1, FLOT2, FLRT2, FLVCR1, FMN1, FN1, FNDC5, FOS, FOSL2, FOXE3, FOXF2, FOXG1, FOXI1, FOXJ1, FOXL2, FOXN2, FOXN3, FOXO1, FOXRED2, FREM1, FREM2, FRMD7, FRMPD2, FRY, FSD1, FSD2, FSTL1, FSTL5, FTO, FUNDC1, FUNDC2, G3BP1, GAB1, GABARAPL1, GABRA6, GABRG2, GABRR1, GABRR2, GAD2, GADL1, GALC, GALNT1, GALNTL6, GALR2, GANC, GAREM2, GAS2L2, GAS2L3, GAS6, GATA3, GATA4, GATD1, GATM, GBF1, GBGT1, GBX2, GC, GCDH, GCFC2, GCG, GCN1, GCNT2, GCNT7, GDAP2, GDF7, GDF9, GDI2, GDPD4, GEM, GEMIN5, GEMIN6, GFOD1, GFPT2, GFRA1, GFRA3, GFRAL, GGA3, GGT1, GGT5, GINM1, GIT2, GJA1, GJA10, GJA3, GJB7, GLCE, GLDC, GLIS3, GLP1R, GLRA1, GLRA2, GLS, GLYR1, GMNC, GMPPB, GNAI1, GNRH1, GOLGA2, GOLM1, GOSR2, GP1BB, GP9, GPA33, GPC1, GPC5, GPN1, GPR139, GPR143, GPR146, GPR157, GPR160, GPR161, GPR17, GPR18, GPR25, GPR26, GPR3, GPR55, GPR63, GPR83, GPR88, GPRIN1, GPS1, GPX2, GRAMD2A, GRAP2, GREB1, GREM1, GRIA1, GRIN2B, GRK7, GRM5, GRPEL2, GSC, GSC2, GSPT1, GSTK1, GSX1, GTF2A1, GTF2H3, GTF3A, GTF3C1, GTPBP1, GTPBP2, GTPBP4, GTSF1, GUCA1A, GUCA1B, GUCY2C, GUCY2F, GYS2, GZF1, HABP2, HADH, HAO2, HAP1, HAPLN2, HAT1, HAUS2, HBP1, HBS1L, HCK, HCN1, HCN4, HCRT, HDAC1, HDAC11, HDDC2, HDHD2, HDHD5, HEATR1, HEATR5B, HECTD1, HECTD3, HECW2, HELT, HEMK2, HERC1, HERC3, HERC4, HERPUD1, HEXIM1, HEY2, HGD, HGSNAT, HHEX, HIF1AN, HIGD1A, HINT2, HIPK2, HIPK3, HIVEP2, HMG20B, HMGA1, HMGA2, HMGCL, HNF1A, HNF1B, HNRNPH3, HNRNPU, HOGA1, HOOK3, HORMAD1, HOXA10, HOXA9, HOXB1, HOXB2, HOXB5, HOXC13, HOXC4, HOXC5, HOXD13, HP1BP3, HPCA, HPGDS, HPS5, HPSE, HR, HRG, HS3ST5, HSD11B2, HSPA14, HSPA8, HSPB7, HTR2A, HTT, HYCC1, HYOU1, IAPP, IARS1, ICOSLG, IDH3A, IDNK, IDO2, IDUA, IFFO2, IFNGR1, IFT57, IGDCC3, IGF1, IGF2BP1, IGF2R, IGFALS, IGFBP1, IGFBP5, IGLL1, IKBIP, IKZF2, IKZF5, IL11RA, IL17RE, IL18, IL18BP, IL18RAP, IL1B, IL1RAPL1, IL20RB, IL21R, IL22, IL22RA2, IL33R, IL4R, IL6, IMPDH2, IMPG2, ING5, INKA1, INKA2, INO80C, INPP5J, INS, INSL5, INSRR, INTS3, INTS8, IQCH, IQGAP1, IQUB, IRAG2, IRAK2, IRAK4, IREB2, IRF1, IRX1, IRX2, IRX3, IRX4, ISCA1, ITGB1, ITGB2, ITIH2, ITIH3, ITIH4, ITPRID1, ITSN1, ITSN2, JAKMIP1, JAKMIP2, JCAD, JCHAIN, JKAMP, JMJD6, JOSD1, KANSL2, KARS1, KAT2A, KAT6A, KAZN, KCMF1, KCNA10, KCNB2, KCNE2, KCNE3, KCNE4, KCNG3, KCNH4, KCNH8, KCNIP1, KCNJ10, KCNJ3, KCNN2, KCNQ5, KCNS1, KCNV1, KCNV2, KCTD15, KCTD18, KCTD4, KCTD6, KDF1, KDM5A, KIAA1328, KIAA1614, KIAA1755, KIDINS220, KIF27, KIF3A, KIF9, KIFBP, KITLG, KLB, KLC1, KLF11, KLF15, KLHDC7A, KLHL11, KLHL17, KLHL20, KLHL40, KLHL6, KMO, KNG1, KPNA3, KPNB1, L3MBTL2, L3MBTL3, LACC1, LACTBL1, LAD1, LAMA2, LAMB3, LAMB4, LAMP3, LAPTM4B, LARGE1, LARP6, LATS2, LCA5, LCA5L, LCK, LCTL, LDLRAP1, LECT2, LGALS1, LGI2, LGI3, LHX3, LHX4, LHX5, LIMD1, LIN28A, LIN7A, LINGO2, LIPI, LMAN2L, LMBR1, LMX1A, LONP1, LONRF1, LONRF3, LPAR4, LPCAT1, LPCAT2, LPIN3, LRCH3, LRIF1, LRP12, LRP1B, LRP3, LRP6, LRPPRC, LRR1, LRRC28, LRRC32, LRRC34, LRRC39, LRRC43, LRRC45, LRRC46, LRRC49, LRRC66, LRRC70, LRRC75B, LRRC8C, LRRCC1, LRRFIP1, LRRK1, LRRTM2, LRRTM4, LSG1, LSMEM1, LTA4H, LTN1, LYPD6, LYPLA1, LYRM7, MAB21L3, MADCAM1, MAEL, MAFK, MAGOH, MALRD1, MAMDC4, MAN1A1, MANEA, MAP10, MAP1B, MAP1LC3C, MAP2K1, MAP3K9, MAP4K3, MAP7, MAP9, MAPKAPK2, MARS2, MARVELD1, MARVELD2, MARVELD3, MASP2, MATN3, MB, MBD4, MBOAT4, MC1R, MCF2L, MCHR1, MCHR2, MCM5, MCMDC2, MCOLN3, MCTP2, MCUB, ME2, MECOM, MED1, MED12, MED13, MED20, MED4, MEGF10, MEGF9, MEI4, MELK, MEP1B, METTL14, METTL21A, METTL2A, METTL9, MEX3C, MFN2, MFSD6, MGAT4B, MGP, MGST1, MGST2, MIB1, MILR1, MINAR2, MINPP1, MIPOL1, MLC1, MLF2, MLKL, MLST8, MMD, MMP2, MMP7, MMRN1, MOCS3, MON2, MORF4L1, MOV10, MOV10L1, MPL, MPND, MPP1, MPP7, MRM3, MRPL21, MRPL37, MRPL50, MRPS17, MRPS22, MRPS27, MRPS28, MRPS5, MRPS6, MSI2, MSRB3, MSX1, MTA3, MTCP1, MTDH, MTERF2, MTF1, MTFR1, MTHFD1, MTHFD2, MTMR7, MTMR9, MTOR, MTRR, MTSS1, MTTP, MTX1, MUC6, MUTYH, MXD1, MXD4, MYBL1, MYC, MYCBP2, MYCBPAP, MYCT1, MYF6, MYLK4, MYO15A, MYO16, MYO1C, MYO3A, MYO7A, MYOF, MYOM1, MYOM2, MYOZ1, MYRF, MZB1, MZT1, N4BP2, N4BP2L2, NAA30, NAA50, NAAA, NACA, NADK2, NAE1, NANOS1, NASP, NBR1, NCAN, NCAPH2, NCF2, NCF4, NCKAP1, NCOA1, NCS1, NDST4, NDUFA11, NDUFA5, NDUFA6, NDUFAF7, NDUFB5, NDUFB9, NDUFS3, NDUFS6, NECTIN1, NECTIN3, NEIL2, NEK5, NEK6, NEK8, NEO1, NEUROD2, NEUROD6, NF2, NFAT5, NFATC1, NFE2L3, NFKBIE, NGF, NHERF4, NHLRC4, NIBAN2, NID1, NIF3L1, NIFK, NINJ1, NIP7, NIPA1, NIPA2, NIPSNAP2, NKAIN2, NKAIN3, NKX2-1, NKX2-2, NKX3-1, NLRC4, NMD3, NME8, NOA1, NOB1, NOC3L, NOC4L, NODAL, NOL8, NOLC1, NOP56, NOP58, NOS1, NOS1AP, NOXO1, NPAS3, NPBWR2, NPC1, NPC1L1, NPEPL1, NPFFR2, NPHS2, NPSR1, NPTX2, NPVF, NR0B2, NR1H4, NR1I3, NR2E1, NR4A3, NR5A1, NR6A1, NRDC, NRN1L, NSA2, NSD2, NSL1, NSMCE2, NSUN2, NT5DC3, NTMT2, NTN4, NTNG2, NUAK1, NUDT16L1, NUFIP1, NUP153, NUP160, NUP35, NUP62CL, NUSAP1, NUTF2, NVL, NXNL1, NXNL2, NXPH1, NXPH2, NXPH3, NYX, OCIAD2, ODAD4, OGA, OGDH, OGG1, OLFM3, OLFML1, ONECUT1, ONECUT3, OPA1, OPHN1, OPN1LW, OPN3, OPN4, OPRD1, OPTC, OPTN, ORAI2, OSBPL10, OSBPL2, OSGIN1, OTC, OTOP1, OTUD1, P2RX1, P2RX6, P2RY2, P2RY4, P3H1, P3H2, PABPC4, PACSIN1, PACSIN3, PAK5, PARD6G, PARP11, PARP8, PARVB, PAX2, PAX7, PBX1, PCCB, PCDH10, PCDH15, PCDH17, PCGF2, PCGF5, PCMTD1, PCSK4, PCSK5, PCYT1A, PDAP1, PDC, PDCD1, PDCD11, PDCD5, PDCD6IP, PDCD7, PDE10A, PDE12, PDE1C, PDE2A, PDE6C, PDE6D, PDGFRL, PDIA2, PDIA6, PDLIM3, PDS5B, PDX1, PDZD11, PDZD8, PDZK1, PELI2, PER2, PEX2, PEX3, PFKFB2, PFKFB3, PGA5, PGAP4, PGF, PGK1, PHACTR4, PHC3, PHETA1, PHF12, PHF24, PHIP, PHKA1, PHLPP1, PHYHD1, PHYHIP, PI4KA, PICALM, PIEZO1, PIEZO2, PIH1D2, PIK3C2A, PIK3CA, PIK3R3, PIM3, PIP4K2A, PISD, PIWIL1, PKD2L1, PKDCC, PKHD1, PKN2, PKP2, PLA2G15, PLA2G1B, PLAU, PLB1, PLBD1, PLCD1, PLCD4, PLCH1, PLD6, PLEKHA8, PLEKHF1, PLEKHF2, PLEKHG7, PLEKHH1, PLEKHJ1, PLEKHS1, PLGRKT, PLIN1, PLK3, PLLP, PLOD1, PLPBP, PLPP5, PLPPR5, PLS3, PLXDC1, PLXNA1, PLXNC1, PM20D1, PMAIP1, PMCH, PMEL, PMEPA1, PMS1, PMVK, POC1A, POC5, PODXL2, POFUT2, POLE2, POLR1A, POLR2B, POLR3A, POLR3F, POMC, POU2F3, POU3F2, POU6F2, PPFIA2, PPID, PPIL6, PPIP5K1, PPM1E, PPM1F, PPM1G, PPM1H, PPM1J, PPP1CB, PPP1CC, PPP1R14D, PPP1R15B, PPP1R36, PPP1R9A, PPP2R5E, PPP3R1, PPP4R2, PPP4R3A, PPP4R3B, PRADC1, PRAG1, PRDM2, PRDM4, PRDM6, PRG4, PRICKLE4, PRKAR1B, PRKCE, PRKCI, PRKD3, PRKG1, PRKRIP1, PRL, PRMT8, PRNP, PROK2, PROKR1, PROM2, PROSER1, PROSER2, PROX1, PRP4K, PRPF38A, PRPF8, PRPH2, PRR15L, PRR22, PRR29, PRRG1, PRTFDC1, PSMA1, PSMC3, PSMC6, PSMD11, PSMD5, PSMD6, PSMD9, PSMG2, PSPC1, PSPH, PTCH2, PTGER3, PTGER4, PTGES2, PTGS1, PTGS2, PTHLH, PTPA, PTPN22, PTPN23, PTPN6, PTPN7, PTPRCAP, PTPRM, PTPRN2, PTPRQ, PTPRR, PTPRZ1, PTX3, PUF60, PUSL1, PWP2, PWWP2A, PWWP2B, PXN, PXYLP1, PYM1, QRFP, QRFPR, QSOX2, QTMAN, R3HDM4, R3HDML, RAB10, RAB17, RAB21, RAB22A, RAB23, RAB27A, RAB33B, RAB36, RAB37, RAB38, RAB3B, RAB3IP, RAB42, RAD17, RAD21, RAD52, RAG1, RAG2, RALBP1, RALGAPA2, RALY, RANBP10, RANGAP1, RAP1B, RAPGEF4, RAPGEF6, RARS1, RASA3, RASGRP3, RASL11A, RBBP4, RBBP7, RBFOX3, RBM11, RBM15, RBM19, RBM41, RBM46, RBP3, RCL1, RCN2, RD3L, RDH5, RDH8, RECQL, RECQL4, RECQL5, REEP4, REG4, REL, REN, REP15, RER1, RESF1, REST, RETREG1, REXO4, RFLNB, RFT1, RFX3, RFX4, RFX6, RFX8, RGMA, RGS6, RGS9, RGSL1, RHAG, RHEB, RHEBL1, RHOF, RHOQ, RIC3, RIGI, RILPL1, RIMS2, RIN3, RIOX1, RIPOR3, RIT2, RITA1, RLBP1, RNF10, RNF11, RNF135, RNF170, RNF19A, RNF212, RNF32, RNH1, RNPC3, RNPS1, ROR2, RORA, RORB, RORC, ROS1, RP1L1, RPGR, RPH3A, RPL38, RPL3L, RPP25, RPRD1A, RPRML, RPS6KA5, RPS6KB1, RPS6KB2, RPUSD3, RRAD, RRH, RRM2B, RRN3, RRP12, RRP36, RS1, RSAD2, RSBN1, RSL1D1, RSPO3, RSPRY1, RSRC2, RSU1, RTN4, RUBCN, RUNDC3A, RUNX3, RYK, S100A1, S100A10, S1PR1, S1PR3, SAE1, SAMD9L, SAMHD1, SAMSN1, SAT1, SAXO2, SAXO4, SAXO5, SBK1, SCAMP1, SCARB2, SCD, SCG3, SCGN, SCMH1, SCN2A, SCN3B, SCNN1D, SCPEP1, SCRG1, SCYL3, SDAD1, SDC2, SDF4, SEC11C, SEC16B, SEC24D, SEC61A1, SEC62, SECISBP2L, SELENOF, SELENOP, SEMA4A, SEMA5B, SEMA6C, SEMA7A, SENP2, SEPSECS, SERPINA10, SERPINE2, SERPINF2, SETD4, SETD9, SETX, SF3B3, SF3B5, SF3B6, SFRP4, SFT2D1, SGMS2, SGO1, SGPP2, SGSM2, SH2B2, SH2D1A, SH2D5, SH3GL2, SH3RF2, SH3TC1, SH3TC2, SH3YL1, SHD, SHH, SHISA2, SHISA8, SHISA9, SHOX2, SHROOM1, SIAH3, SIGIRR, SINHCAF, SIRAL2, SIRT6, SIX2, SKAP2, SKIL, SKOR1, SLC12A1, SLC12A3, SLC13A5, SLC15A4, SLC15A5, SLC16A9, SLC18A3, SLC1A4, SLC22A16, SLC22A23, SLC23A2, SLC24A1, SLC25A12, SLC25A24, SLC25A25, SLC25A34, SLC25A42, SLC26A11, SLC26A3, SLC26A4, SLC26A7, SLC30A10, SLC30A8, SLC31A1, SLC35A4, SLC35A5, SLC35B2, SLC35E1, SLC38A1, SLC38A10, SLC38A12, SLC38A2, SLC39A10, SLC39A11, SLC39A14, SLC39A3, SLC39A9, SLC43A2, SLC44A5, SLC49A3, SLC4A1, SLC51A, SLC51B, SLC5A12, SLC5A3, SLC5A5, SLC5A7, SLC5A8, SLC66A2, SLC67A2, SLC6A17, SLC6A6, SLC7A10, SLC7A13, SLC7A2, SLC9A4, SLC9A5, SLC9A6, SLCO4C1, SLF1, SLTM, SMAD2, SMAD7, SMAP2, SMARCC2, SMC5, SMCR8, SMNDC1, SMOX, SMPD2, SMPDL3B, SMS, SMYD1, SMYD5, SNAP47, SNPH, SNRK, SNRPD1, SNTN, SNW1, SNX10, SOCS3, SON, SORBS1, SORCS2, SOX11, SOX9, SPACA1, SPACA9, SPAG5, SPATA1, SPATA17, SPATA2, SPATA20, SPATA22, SPEF1, SPG11, SPI1, SPIC, SPO11, SPP2, SPRTN, SPSB1, SPTBN5, SPTLC1, SPTLC2, SRC, SRCIN1, SRD5A1, SREBF2, SRI, SRL, SRM, SRP14, SRP54, SRP68, SRPRB, SRSF2, SRSF5, SSH1, SSH3, SSPN, ST3GAL3, ST3GAL6, ST6GALNAC1, ST7L, ST8SIA1, ST8SIA6, STARD3, STARD5, STAT2, STAT3, STAT4, STC2, STEAP1, STEAP4, STIL, STING1, STK11, STK17B, STK3, STK32A, STK36, STK39, STK40, STOX1, STRA6, STRA8, STRIP2, STRN3, STT3B, STX1A, STX2, STX3, STXBP6, SUDS3, SULT2B1, SULT4A1, SULT6B1, SURF4, SUSD2, SUSD3, SV2B, SVOPL, SYCE3, SYCP2, SYNDIG1L, SYNE2, SYPL1, SYT14, SYT16, SYT2, SYTL1, SZRD1, TAB2, TACR3, TADA1, TAF1, TAF4, TAF4B, TAF6, TAF8, TAS1R3, TASOR2, TASP1, TBC1D15, TBC1D16, TBC1D2, TBC1D24, TBC1D32, TBC1D9, TBC1D9B, TBCCD1, TBCEL, TBCK, TBK1, TBR1, TBX10, TBX15, TBX19, TBX4, TBX5, TBXAS1, TCEA3, TCERG1L, TCF24, TCOF1, TCTN2, TDRD15, TDRKH, TECTA, TEKT5, TEPSIN, TERT, TEX11, TEX36, TEX47, TFAP2E, TFPI2, TG, TGFBR2, TH, THAP12, THEMIS, TIMP4, TINAG, TIPE3, TIPRL, TJAP1, TJP3, TLE2, TLE5, TLL2, TLNRD1, TLR5, TLR7, TM2D1, TM6SF2, TM9SF4, TMBIM4, TMC2, TMCO4, TMED5, TMED6, TMEM106C, TMEM117, TMEM135, TMEM141, TMEM154, TMEM171, TMEM174, TMEM184C, TMEM201, TMEM207, TMEM215, TMEM231, TMEM244, TMEM252, TMEM254, TMEM255B, TMEM259, TMEM35A, TMEM39A, TMEM40, TMEM54, TMEM60, TMEM62, TMEM63B, TMEM70, TMEM72, TMEM80, TMEM9, TMOD4, TMPRSS13, TMPRSS15, TMPRSS9, TNC, TNFAIP1, TNFAIP2, TNFRSF13B, TNFRSF18, TNFRSF25, TNFRSF4, TNFRSF6B, TNFSF13B, TNIP1, TNIP3, TNR, TNRC6B, TNS3, TOB1, TOB2, TOE1, TOLLIP, TOM1L2, TOMM34, TOP2B, TOPAZ1, TOX2, TP53I11, TP53I3, TPBG, TPD52, TPD52L1, TPI1, TPK1, TPO, TRAF3IP3, TRAF7, TRANK1, TRAPPC3L, TRDMT1, TRDN, TRHDE, TRIM24, TRIM33, TRIM42, TRIM47, TRIM54, TRIM66, TRIM71, TRIP12, TRMT10A, TRMT10C, TRMT1L, TRMT9B, TRPA1, TRPC1, TRPC5, TRPM6, TRPV3, TRPV5, TSEN15, TSGA10, TSHR, TSPAN10, TSPAN19, TTC28, TTF1, TTI1, TTLL5, TTPAL, TUBB1, TUBE1, TULP3, TUT4, TXNDC11, TXNDC12, TXNRD3, TYK2, TYR, TYRO3, TYRP1, U2AF1, UBA6, UBE2A, UBE2G2, UBE2J1, UBE2J2, UBE2Z, UBE3B, UBIAD1, UBL7, UBP1, UBR1, UBR4, UBR5, UBXN6, UCHL3, UGDH, UGGT2, UIMC1, UNC13A, UNC5A, UNC5B, UNC5C, UNC80, UNC93A, UNG, UNK, UPB1, UPF1, UPK1B, URB2, URI1, UROD, UROS, USB1, USP10, USP13, USP14, USP15, USP18, USP39, USP40, USP42, USP47, USP48, USP5, USP9X, UTP4, UTS2B, UTS2R, VASH1, VAV1, VAX2, VCAM1, VCF1, VEGFD, VGLL2, VGLL3, VIPAS39, VIPR1, VIRMA, VKORC1L1, VPS13D, VPS16, VPS26C, VPS41, VPS4A, VRK1, VRK2, VSIG1, VSTM2A, VWDE, WASF2, WASHC3, WBP1L, WDR11, WDR20, WDR3, WDR31, WDR5, WDR64, WDR7, WDR77, WEE2, WIPF3, WIPI1, WIPI2, WNK1, WNK3, WNT16, WNT4, WNT6, WNT8A, WNT8B, WWC1, XG, XIRP1, XKR4, XKR5, XPNPEP2, XPNPEP3, XPOT, XRCC2, XRCC5, XRN1, XRRA1, XYLT2, YIPF5, YJEFN3, YTHDF1, YTHDF3, YWHAG, YWHAZ, ZAR1, ZAR1L, ZBED1, ZBTB11, ZBTB18, ZBTB2, ZBTB26, ZBTB39, ZBTB43, ZBTB46, ZBTB8A, ZBTB8B, ZC2HC1B, ZC3H12D, ZC3H7A, ZDHHC12, ZDHHC21, ZDHHC3, ZDHHC6, ZFAND3, ZFAND6, ZFHX4, ZFYVE19, ZFYVE28, ZFYVE9, ZIC2, ZIC3, ZIC4, ZMIZ2, ZMYM4, ZNF236, ZNF276, ZNF280D, ZNF292, ZNF319, ZNF346, ZNF507, ZNF518B, ZNF592, ZNF697, ZNF76, ZNF804B, ZPLD1, ZSWIM2, ZW10, ZZEF1, ZZZ3
